Paper: PMC6167382 (part 1 of 3)
Gene lists read by software from the paper's tables and supplementary files (Rummagene). Names were converted to human gene symbols, whatever the organism studied; row order is not kept.

Column: 41467_2018_6258_MOESM6_ESM.xlsx-TEAD1KO_vs_SHAM_overall-Unnamed_0
Caption: Given the known role of EGFR signaling in GBM tumorigenesis**3**  Supplementary Data 3
Genes (1558): IGF2BP3 ELAVL2 THSD1 AMBRA1 SPART RTRAF SNRPB ACADS PRKX STOML2 CDH3 PTPRF FOS MICU3 POT1 SUSD4 GLDC TRAF6 TMEM70 BDNF EFHD1 CLN5 SRI CREG1 MPHOSPH6 COQ8B TCF25 ARHGAP44 MCF2L BCL2A1 ACSS3 RABGEF1 PTMS AVEN GAS1 DTNA NUFIP1 MTHFR RANBP3L COPS2 BRIP1 DNAAF3 SARAF INTS7 OSR1 FZD3 TP63 TMEM120A SDC4 BAALC LIN9 MOXD1 NEK3 KRT4 CCN4 F2RL2 DSC1 AKR1C1 TRMT9B CDCA5 CCDC61 EFNB3 CELSR2 KDM2A PSMA3 MSANTD4 MGAT4A FAM193B TOMM20 CBFB WDR25 FBLN5 ENHO RCAN2 SCHIP1 IFT27 SCUBE2 AATF SORL1 CENPW SIGIRR CTC1 TRAPPC6B FBXL15 TSC22D3 MRAP2 RELA PIK3R4 NUDCD1 DRG1 CBX7 DGLUCY TMEM216 INPP4B NOS1AP GPR180 DAAM1 ARRDC1 SNX7 VRK1 NUDT15 RPL6 ARVCF PTPRA UTP11 CLEC2B S1PR3 ENDOD1 DDX21 OBI1 KCNK5 OGFOD1 SLC39A4 ACTR1A GLRX2 PSMB2 PLEKHA7 TCAF1 GOLM1 PTPN5 TSPAN6 ELN ZNF212 LDAF1 A2M PABPC1 ADM LYPD3 IL15 TOMM5 FABP7 TMEM108 HTRA2 ANGPTL1 MYO16 CNN2 CENPN RNF6 LSP1 PLP1 C1QBP DPYD SERP1 CNR1 MMP2 CDKL2 LTBP4 PIGR MTDH DUSP10 FGFBP1 CSRP1 MCM10 TLR1 CTSA PI4KA RFC2 PLAC9 RRM2 MAEL SLC25A32 FAXC SLC22A3 TYMS SLC22A2 DCC TMEM52 ZNF367 DOK4 PON2 CMKLR1 RB1 NAP1L2 UNC93B1 GPATCH4 CDCA8 MAP1LC3C ANKRD35 MMEL1 DHX36 CMKLR2 HELLS CTDSPL ATP10A CAPN6 MRPL47 NEK2 CDH9 ALDH1A2 GAB1 PIK3CD STK26 ARAP1 CIP2A SLC39A13 PAN2 CCDC169 CCL26 GCNT1 WDR48 RNF5 FST SLBP GABRA5 TTF2 SUSD6 TTC9 RAB34 SLC16A14 ACSS1 RPL7 PLA2R1 STAT3 ALG5 SVBP NARF ZNF362 DCUN1D5 IL1RAPL1 SLC25A23 BIRC5 SNX16 ARHGEF4 NTN1 AADAT IL20RA COL25A1 RHBDF2 CCND3 TTYH1 PSD DPM3 CCT5 KDM3A SCG5 EXO1 AKR1C3 TIPIN GAP43 GLT8D2 MLX CST3 IDO1 H2AZ1 MYO3A CEP170B LSM8 GALR1 IL34 PAIP2B WDR6 ZBTB20 FNDC3A C3orf80 TAFA3 SIRPA SAT2 SGO1 CLN6 TKFC PRRG4 THBD ATAD5 AMY2B ARHGAP12 KLHDC2 GATM ANXA2R BAIAP2L1 EDNRA CCNB1 WNK2 LMO2 NETO2 GRIK3 DNAJC3 ASTN2 CTSK ZDHHC15 RAB28 DYNC2H1 ZDHHC2 POMP USP35 CLEC18B LHX1 MTARC2 FANCB TMSB4X GPRC5A SH2B2 ST3GAL5 BCAM FHIP1B ROM1 AURKB NAA16 STAT5A KCNT2 MDFIC TP53I11 ECHDC2 CENPE UTP4 SCD5 POLQ ASH2L XAF1 SLC12A2 KLHL4 ULBP2 CDK1 ATP1B2 APOE SOX21 GALNT18 RBM38 CHST8 CDT1 FABP4 C11orf87 TOR4A MIMS2 CHD7 CNGA3 ASPH NLGN2 HERC2 POLR1D ZNF608 COPS6 EFNA5 RWDD4 NCAM1 LOX BCAS4 MARCHF2 DUSP18 SASS6 HMCN1 CDH13 HSPA12A TRIM38 CPNE2 VDAC1 NOAZFP RSL1D1 OCEL1 SMS FAM89A ATAT1 SAP18 DPP6 KIF23 KMT5A RAP1GDS1 ADORA2B SNRPD1 ARGLU1 MIF4GD TMEM150C PTGIR DYRK1B RPS23 PLK2 SRSF7 CAMKV CD164 SUCO XKR8 PSMA5 HCCS PLEKHO2 CYP11A1 LYN ZNF718 BCR BMP5 TRPC4 MAGEA3 GEMIN2 NALCN CENPK SGSM2 CUL4A DNAJC8 RFT1 ADSL GSC FAM131A CUL7 C4orf36 XRCC4 ZER1 RND1 CHCHD3 GRM2 GGN AUNIP TARS3 DCTPP1 VEGFD RSPO3 SMAD9 IL1RAPL2 RANBP1 CENPH ZMAT4 PTCH2 TUBB4A RCN3 UGT8 ARHGEF10L SKA3 RNASEH2B TRAM1 RGS2 DGKG NCOA7 MMRN1 NDC80 FAM221A NUDT11 GPALPP1 AP2M1 RGMA BRIX1 TMCC1 NAA50 SAYSD1 KLC4 ORC5 CDCA4 DPM1 KCTD21 HGSNAT DDX25 ZC3H13 SBSPON ZNF90 POMT1 ATL2 LTBP2 ACSS2 SYPL1 PUM3 DMAP1 KAZN ITGBL1 CARMIL1 HECW1 USP3 AQP1 SPATS2L TPX2 PRAF2 TPP1 APBA2 SLC1A3 ARHGEF37 PLXNA4 LYAR BEGAIN UBE2S KIF4B DCUN1D3 RPS8 KLHL26 MCC SP1 HLA-DRB1 MOB3B DHX29 MST1 EML5 C4orf46 NUDT7 MCM7 SERGEF GPN3 DMRT3 STIL VAT1 PERP DLG5 ELMO2 ATG2A ITIH5 VPS9D1 NPC2 DNAJC15 NUP58 RPF2 TMA16 HOXC10 FOXD3 DUSP16 NUDT21 CLU PAPLN KCNIP3 SLCO1C1 BCAS3 ABTB2 TPPP CDH11 MDN1 ALDH5A1 PZP EPS8L1 ARHGAP25 RARRES2 TMEM86A LIN7A MMP16 MZT1 COL22A1 ZNF699 CKS1B ZFTRAF1 ENC1 ADD2 CXADR IFT88 SRGAP1 CNOT12 KIRREL3 FEZ1 CTSV BRI3BP DGAT1 CPE NPTX2 TMEM130 GALNT13 SLC45A1 TUB NNAT SOAT1 CCAR2 INTS6 CHD4 LRRN3 DUOXA1 NUDT8 CHL1 TMEM53 DMTN MFAP3L TENM2 PEPD EVA1A ZNF736 PCDHB5 MAGED1 CCBE1 SLCO3A1 FKBP11 RAB27A ZNF804A TDRKH SLC15A2 MAGED4B SF3A3 MAGEA6 TRMT6 FAM135B ZHX2 NRBP2 NOP14 ZMYM5 CAVIN3 TPT1 SYT12 RASGEF1B BCAT1 KIF18A KLF10 RPS17 GUCY1B1 GARIN1B KLF9 BACH2 ELK3 FOXP1 MGAT5 CAV2 ACOT12 TBC1D4 DPF1 TRIM26 KCNN4 PSMC3IP TPP2 SZT2 HBP1 MFSD8 ZDHHC24 GINS4 AAR2 NFATC2IP ANGPT1 ERI1 CHN1 NFRKB CFHR1 HSPA1A AFG2A CX3CL1 FARSB RECQL5 GAS2 TRAF3IP2 TLCD4 CNBP ARHGAP36 RALA SLC7A11 PPM1L FAM111A PHTF2 CCDC50 PLAAT1 RGS5 ARL4C TAC3 PDPN ACTR5 MAGEC1 SCML1 NUMBL THBS4 NREP FMN1 ISOC1 SEMA3E MAGED4 NEIL3 VWA5A POGLUT2 RFTN1 CTF1 EMCN C8orf82 BLMH RNF19A MPPED1 RMI1 SNCAIP DACT1 SEPTIN3 NUF2 MAN2B1 ATP2B2 VPS16 CPED1 DAPK2 PPP1R10 ZC3H10 PODNL1 MYORG ISYNA1 TNFAIP3 NME1 PIBF1 NCAPG2 HMGB2 ZNF662 KAZALD1 DRAXIN PCLAF ALPL SKA1 TCEA3 DTWD2 RAD51C IPO13 VSTM4 EZH2 ATXN1 PC EREG HOXB9 TSPAN14 DNM3 PDGFRB DLG2 MASP1 MNS1 VAV3 INAFM2 CD58 MBNL3 TEX30 HUS1 AK6 BAZ1B LRRC4 NPL FZD4 HASPIN CTXND1 DYNC1I1 TGFB3 MEOX1 STARD10 KLHL36 DEK ZDHHC12 RAB20 EPHX2 MRPL57 CDC123 GRIK1 NHLRC3 NICN1 KALRN GALNT15 FAM117A ERBB3 SOX2 SDC3 ACTL6A TIMM8A DMRTA2 CCDC91 PLCL1 ZFHX4 CKAP2 CACNA1E IFT57 CENPU CYB561D1 ARAF COCH NTRK2 ZNRF2 RAN ADAM22 ABLIM3 WBP4 FANCD2 CLEC1A PLTP IPO5 MICU2 GYPC COL5A3 AK4 TMEM65 ZFYVE1 MSRB3 FUT8 ABLIM1 KIAA1217 TBK1 ABHD13 UCHL3 RUMY2 CYP4X1 IGSF9 NPDC1 C19orf73 ERO1B DGKK FAM43B GPR174 BCOR ATP10B AGT FBXO21 DGKH ABCD4 TRIP13 MTBP TMX4 SNRNP35 CRTAC1 PCDHB13 WBP1 HNMT ZNF726 SYT17 TFDP1 NEMP1 FAM216A UBE2T PDE6D CORO2A INSR RPL39L GPR108 EPHX4 FMO4 HMMR ABI1 ERCC5 TRPS1 GPR137B C14orf93 FANCA PNPLA6 XPC CDADC1 INTS13 C1orf94 SUPT16H SLC47A2 MAN2C1 DIAPH3 RDM1 TAFA2 SAMD5 CGNL1 SNRPD3 OSGIN2 MTURN LRRC46 ASF1B SUGT1 SERBP1 VPS36 DENR FZD7 CCDC81 AHCYL2 PPP1R1B RTL8C RNPS1 UBE2QL1 NDFIP2 VXN PACSIN1 FOXF1 DLAT UCHL5 CDC6 CYRIB USP54 FSTL5 PLBD1 ARRDC4 ZNF438 GTPBP4 GLDN CENPM ZNF558 HAP1 TMEM45B ADGRL3 PGCKA1 AZI2 AGTR1 MELK SLC45A4 ZIC5 CD59 IFI27L2 SPDL1 MAF1 RRP15 MCM8 ATP5F1E RSBN1 GUCY1A1 PTPRE PRIM2 ARHGDIG ZNF138 CAPS2 TMPO GSTM5 LRRC75A KARS1 CDK2 KCNC4 DCPH1 NKX2-2 LUM RGS11 INPP5K PLS3 TMEM63A XRCC2 SLC35G1 EPHB1 PEX39 CNTN6 F11R SIPA1L1 TPMT ATXN3 EEIG2 ALKBH7 GLUL TMCC3 GTF2H1 GJA1 E2F7 LAMB1 NECAP2 CTNNA1 NR2F1 PKMYT1 NCAPH PRR36 KIF4A DIP2B NTRK3 NACAD NOP16 LRP4 IL13RA2 ALDH6A1 GTF3A CNTFR MAD2L1 AGFG1 TMPRSS5 CDC42EP3 CAMK2A CCDC159 PLLP HDAC5 EZH1 SORCS1 GASK1B CENPL CHRNA3 SFRP1 AMIGO1 TRIM52 PCDHB3 AKR1C2 FBLN2 RIPPLY3 MAN1C1 FAT1 ADAMTSL5 PCSK1N MYBL1 DUOX1 SOX4 ALDH3B1 MCTP2 STYK1 RAP1GAP CCT6A KIRREL1 MRI1 PLEKHB1 REEP1 EXOSC8 PPAT CORO1B PPFIBP2 SH3KBP1 TNK2 DZIP1 PRDM16 RAB11FIP4 SLC27A1 KCNN3 USP20 ATG3 PTPRZ1 PFN1 TFPI PSMC6 B3GAT2 SAMD12 LOC122539214 DALRD3 SYTL4 FAR2 ZFAND6 SMIM3 TMEM132A KIF20B SERPING1 CDC25C XYLT1 KCTD12 MATCAP2 CLEC18C AP2S1 CPEB1 GSPT2 MARK1 EEF1B2 MTFR2 RUMY3 ERH DDR1 CRACDL COL24A1 NUDT1 PRRT1 ADHFE1 MOSPD3 CCDC80 S100A6 NCALD SSH3 SYNM FBXO5 CHRDL1 CSGALNACT1 RPL26 LYPD6B UFM1 RRAGD EPB41L4A PHKA1 BICD1 VPS11 KLHDC8A CHAC2 TLCD1 CNNM2 KLHL25 SPATC1L CACNA2D1 ZFAND1 AMD1 C6orf120 PXDC1 ISLR2 RPL10A SIX4 ALDH9A1 S100A4 ZNF681 LRP8 C1orf226 CHST7 PKIG ARF5 IQGAP2 MRTO4 GLIS3 NUAK2 HES5 TWIST2 PTCHD1 PHLDB2 BMP2 ZNF516 RHOB RASSF4 MMS19 RGS14 HSD17B8 CROCC TAPT1 EDNRB ALK RALGPS1 SHCBP1 EIF3E CACUL1 H1-10 ATAD2 ASB2 CHRNA9 EGR3 LHPP CALB1 COX19 GRAMD4 COL12A1 MED21 CTPS1 KBTBD11 ITM2C REC8 ERBB2 SNRPE SCN1A RETREG2 ING4 GPRIN3 PTCH1 RAB42 NOC3L RFC4 HOXA10 NF1 SCML2 SLC7A6 OAF SLC26A7 NCAPG POLE3 CYP27A1 LDLRAP1 SENP1 SMPDL3A PRELID1 C11orf96 NEXN CEP68 DPYSL2 CREB5 CRHBP SELE SELL TMEM132E PCDH9 RTKN2 HSPD1 LPAR2 CCDC15 SMAGP ZNF706 CCDC89 STK31 ADA MAGOHB CHRNA1 TTYH2 MYL5 PLK1 RASSF6 ADGRG1 TSPAN15 FANCL REXO5 ZNF738 SUPT20H XKR4 PCID2 IMPA1 RNF152 AFAP1L1 APOLD1 NCDN CHRNA5 MPDZ TRAIP FAP CCDC18 NIP7 NPM1 CHST2 DNAH9 SMIM10L2A TCEAL5 ALYREF PCED1A MINK1 COL7A1 EYA4 WNT2B SGCE CACFD1 WDR83 KLF13 TRIM68 PRIM1 CCNA2 HAUS2 FAAH NRG4 RHOBTB3 PPHLN1 CYTH2 LNPEP STMN2 AURKA MED29 BLID RETREG1 CLSPN SFXN5 WASHC4 SNORC HRH2 MRPS31 ZNF639 HDC CDK14 YWHAG JPH1 ARPC5L VGLL4 ERAP2 LANCL3 LDLRAD3 TRAK1 GCAT FBXO43 BTG2 EEF1AKMT1 KBTBD6 PIPOX RASA4 FCHO1 SYNPR PNN AKAP11 TSPAN33 BBS9 ZMIZ2 TMEM221 CDS2 ARMC5 ATG13 BEND6 GADD45G LIN7C CDC45 DLGAP4 COL6A6 RHPN1 TRPA1 TRIM13 SHOX2 GALC ANKFN1 MRPS30 KBTBD8 PDE4B CCP110 DTX4 KCNH7 PEX11G NFS1 CA2 TTC38 SGCD SEMA6B EMILIN3 BRCA1 SNAI1 GLRX3 ACOT11 PSPC1 CASTOR1 NKX3-1 MC1R NAV2 TNIK NTRK1 SPRYD7 C1QTNF2 ESCO2 LRR1 SNX21 NT5E MMP1 ITGA10 NID1 RND2 ANXA10 MAGEH1 VSTM2L VSIG10L CHFR ZNF653 LRRIQ3 CSTPP1 SLC22A5 APPL2 C14orf132 LRRC10B VEGFC HSD11B1 SPG21 ANGPT2 THY1 OGN NDRG2 ATOSB ZNF442 ZNF563 EIF2S1 COPS3 LRRC66 LMO7 GRB7 GRB10 FGFR2 UBAC2 NR5A2 POLM EMILIN2 NUDC PPP1R14C SEMA3A GREB1L ZNF334 FHIP2B RAD51AP1 CHAF1A POGLUT3 BAIAP3 NFIB C5orf34 LZTS3 NHERF1 ARF6 AFDN C1QTNF4 CA8 CD9 TMOD1 APBA1 RFNG DSP NHSL2 CLIP3 COA5 HDAC6 PLEKHA5 GJB3 SLC16A7 KRABD2 ZBTB10 SNPH ADAM33 MFAP4 PRTG GRAMD1B PURG SLC17A6 PRKD2 GAD2 ECRG4 CMTM7 RAD54B KREMEN2 ZSWIM7 TGDS CMTM3 FRMD4B WNT10A MSI1 ENTPD3 TAGLN TUBA1A KANK4 LEMD1 CABP4 CHEK2 STRIP2 DTL C11orf71 ARHGAP24 CMAS SLC4A8 TEAD4 CUX1 SUCLA2 GJB2 MID1IP1 KRT23 PCDHB8 MBOAT2 SLC37A1 CNIH3 ZSWIM6 DACH1 SEZ6L2 RNF141 MAP3K1 CDKN1C TTLL3 GPD1 BEX4 DSTN VPS28 LPCAT2 MAFB CDC25B NAA80 METTL22 ZNF486 CECR2 SGO2 CLIP2 TINF2 CSMD1 PIGBOS1 ALG11 NMU KCNH3 ZNF219 ZBTB3 TFG MFAP2 RFC3 BRCA2 OSBPL6 MYO15A CPT1A PHKA2 PSMA4 OTUD1 VPS37D GSS ZNF92 ALDH1A1 TRMT1 NEO1 SKIC8 CKS2 PARP2 GTF2H3 ZWINT GPCPD1 LTV1 UBE2C MRGPRF PEG3 HID1 AP3S2 INPP5E RASGRF2 AQP4 SLC25A37 OXTR RAD51 SLC43A3 CARD6 MEGF10 AKAP13 KSR1 PPP1R3G FAXDC2 RPL5 PDE1C APBB3 WNT10B HSPA1B PSMB9 TUBGCP6 TLL1 RPL32 NRBP1 SYN1 PAICS INPP5J SPATA2L COPZ2 STRBP COMMD8 WDR13 ENOX2 ENPP1 DCLK2 NEIL2 CHSY3 MTMR6 SYT1 PDE2A PSD4 ZCCHC10 CARS2 GHR TTC23L PRKN MAGIX LMBR1L APBB1 SDK1 PGAP3 GULP1 CCDC24 DEPDC1 STC1 CEBPZOS PXYLP1 CDC42EP4 NGEF PRC1 EIF4A3 MRPL42 RPL35 ESD PSME2 ANKRD55 DKC1 CDH15 EIF2A MPRIP PINK1 CEP128 EFNA1 TK1 LZTR1 TMEM143 ATP6V1D LIN54 RPL21 TACC2 FAM3A NOS1 XKR5 ABCB8 FUOM DSG2 CKB CLEC18A SPIN4 DSCC1 RPL15 IZUMO4 MPP7 PPP1R26 LAPTM5 NDRG4 CDC16 ZFP36L2 GNG7 ZBTB22 SIRT3 ORC6 C7 TRPM8 LIMK1 SLC25A29 YPEL1 PLOD2 DSN1 TCEA2 RAB40A SELENOP SLC6A1 SRSF10 MTARC1 SRRM3 BMP1 TM7SF2 THOC3 PDE3A MAGED2 GPR37L1 AASDHPPT MAPK8IP1 SEMA3F ST3GAL1 N4BP2L2 KCNIP1 ZNF85 SMIM10L2B EIF5A NACA LEO1 CCNH S1PR2 SOX13 SALL3 BUB3 RWDD2A MASTL ZNF214 ANKRD16

Column: 41467_2018_6258_MOESM6_ESM.xlsx-TEAD1KO_vs_SHAM_overall-hgnc_symbol
Caption: Given the known role of EGFR signaling in GBM tumorigenesis**3**  Supplementary Data 3
Genes (1552): PKMYT1 TMEM53 AGFG1 NREP CDC42EP3 RPL26 SMIM10L2A MINK1 GLRX3 EIF2S1 TCEAL5 TMEM63A ATAD5 LPAR2 DDX25 CKS2 RNF6 FOS CHRDL1 ZNF362 TMX4 KIRREL1 RFC3 KIF4A GCNT1 SFRP1 ARMC5 USP3 DCLK2 ANGPT2 SZT2 PDE6D RAB42 TNIK PLAAT1 SAT2 NACAD CENPL RRP15 CROCC LRRC46 DNAJC15 TOMM20 BRIP1 ABTB2 PODNL1 ZNF653 ST3GAL1 MPHOSPH6 CENPW ZFTRAF1 SASS6 RAD51AP1 APPL2 NDRG4 LHX1 CNTN6 LANCL3 CCNB1 HSPA1B GRB10 RALGPS1 ZBTB3 NEIL2 ADA MASP1 RPS23 HBP1 GRAMD1B IFT27 ACSS3 SIGIRR ZNF718 GALNT13 LAPTM5 CHN1 CDC25C DGLUCY RABGEF1 NEIL3 METTL22 ANKFN1 CSGALNACT1 TMEM65 PRRG4 POT1 GPN3 CRHBP ZNF726 PPP1R10 SNORC SLC7A11 GPR37L1 CFHR1 GULP1 TFPI ERAP2 RNASEH2B GHR PUM3 VXN SMAGP TRMT1 ALDH9A1 IGF2BP3 POLE3 PLBD1 EIF5A MTFR2 ARHGDIG AKR1C1 PSPC1 WNT10B SH2B2 ULBP2 STAT5A NOP16 AADAT TMEM108 TSPAN6 THY1 AAR2 ADGRL3 PLTP SUSD4 EXOSC8 IQGAP2 PURG LYAR LOX FABP4 KDM2A SEMA3A ZMAT4 FNDC3A MYL5 CHST7 FAM3A TRIM38 ZNF486 DIP2B MRPS30 TAFA2 TAGLN CKS1B CENPK MAPK8IP1 DIAPH3 PEX11G KLHDC2 NHERF1 NUDT1 BRCA1 NUFIP1 MFAP4 GOLM1 NCAM1 DHX36 C1QTNF4 ELAVL2 LYPD3 ZMIZ2 RHBDF2 BMP5 SERGEF CCN4 NUDT21 SRRM3 EIF3E HERC2 UBE2C CREB5 PPP1R1B FANCL EFHD1 NRG4 CASTOR1 EPS8L1 S100A6 CEP128 B3GAT2 IL1RAPL1 TPPP PCDH9 BCL2A1 SIRPA S1PR2 LEO1 RECQL5 ALG5 CHAC2 MRAP2 HMMR WDR6 SORCS1 PKIG DLAT MMP16 VPS28 CDC6 LDLRAD3 ZNF706 HSD17B8 STAT3 RGS11 XRCC4 CLEC18C CTF1 ATL2 FANCB CDH15 POGLUT3 RTRAF DEPDC1 SNAI1 PAN2 CACFD1 NFIB PSD MBNL3 NACA SLC45A1 PACSIN1 HAUS2 CST3 BDNF TRIM26 CENPH RPL6 HCCS CCND3 NMU CAPS2 SRSF10 SELE WBP4 MTDH RASGRF2 GPD1 SIRT3 CELSR2 ARHGEF10L DGAT1 PSMA5 STIL SCUBE2 FBXL15 CYB561D1 TUBGCP6 CPE SNRPB SPATA2L TP63 AHCYL2 MAGEH1 SCML1 PDPN HMCN1 POMT1 ALDH5A1 KCTD21 CPEB1 EEF1AKMT1 FZD3 ACOT11 GSPT2 CHRNA1 CSTPP1 ALDH1A1 MAFB FAM43B CAMKV KCTD12 ZDHHC12 KRABD2 PRRT1 GUCY1B1 DSC1 ASPH PPFIBP2 ATOSB NUDT8 ZC3H10 ESD RSL1D1 COL24A1 CDC42EP4 TINF2 HASPIN PSMC3IP TGDS PLS3 TPX2 HSD11B1 DPM1 CAPN6 CCDC81 RAB11FIP4 MRPS31 ARVCF REXO5 CHST8 LRP4 KIF18A HELLS MFAP3L CENPE PSD4 BRCA2 WDR25 RFC4 GLT8D2 ATG2A PSMA4 RFTN1 ALG11 EFNA5 NDRG2 TEX30 ARHGAP24 OGFOD1 CBX7 STK31 BCAS3 PRIM2 RUMY3 SAP18 LMO2 COQ8B PTPRA KLF13 MCF2L RAD51C VSTM2L IFT57 TUBB4A HAP1 CDCA8 RGS2 DDX21 GALNT15 DNAH9 ANXA10 ZNRF2 SYNM WNK2 BEGAIN DNM3 RRM2 TRAK1 TRPM8 FBXO5 RAB20 DACH1 AKAP13 DHX29 SF3A3 DSN1 DUOXA1 ENTPD3 ZNF212 LIN9 MMP2 LTV1 CDH3 ZNF219 CHL1 KSR1 SNRPD1 DKC1 PLEKHA5 NCAPG CMTM7 RGS5 FGFR2 CLEC18A PINK1 ZBTB10 RCN3 BEX4 HES5 PPP1R3G MELK LZTR1 KCNK5 SVBP UBE2T MED21 FKBP11 COMMD8 UCHL5 KLHL36 LHPP KRT23 MSANTD4 KLHL4 SUPT20H LTBP4 ANXA2R ZNF138 TSPAN15 SIX4 ACADS MRPL42 AFDN CLIP2 UGT8 FBLN2 BTG2 CD9 PRELID1 NTRK1 VAV3 NCDN ABHD13 ITGA10 KREMEN2 TRAPPC6B CPED1 KCNIP1 POMP TRPS1 MAGIX CHFR CDCA4 CAV2 GGN NOS1AP THBD IPO13 TMEM45B DSTN ATP2B2 ANGPTL1 RWDD2A MZT1 PIK3CD DSP SLC22A5 RALA APBB3 INTS6 OSR1 NOP14 PNPLA6 CNGA3 AATF NECAP2 C11orf71 POLR1D COL25A1 ZNF804A GINS4 PTGIR ISLR2 ERBB3 SELL MYBL1 KBTBD8 NCALD MRTO4 BAZ1B ELK3 ARRDC1 NDFIP2 RPL35 FRMD4B MDN1 PCSK1N BUB3 SOX2 GPR180 PON2 ZDHHC2 CTDSPL SKA1 WDR13 STC1 FBXO21 SGCE DNAJC8 DAPK2 PSMB2 MPP7 GLUL XKR8 DYNC1I1 CEP68 GRIK3 REEP1 EPHX2 MAGOHB ECHDC2 SLC16A14 IPO5 KLHL25 DZIP1 MGAT5 ANKRD16 SMIM3 KALRN LDLRAP1 ADAMTSL5 C4orf46 SMPDL3A NCAPH SYT12 ERO1B GADD45G ENOX2 MID1IP1 TRIM52 GJA1 RCAN2 CMKLR2 ARHGAP25 NRBP2 NR2F1 GPCPD1 FAM117A SLC35G1 RHOBTB3 SLC22A3 DAAM1 DCC SEMA3E PDGFRB SLC7A6 CORO1B INTS7 SLCO1C1 CCNA2 CLIP3 ZNF662 SNX21 MED29 KCNH7 CSMD1 MDFIC TLCD4 RSPO3 ESCO2 C1QBP CDKL2 ZNF367 SERP1 TPP1 SYT1 FGFBP1 DTX4 APOE EFNB3 H2AZ1 CDC16 FCHO1 TACC2 SDK1 MAF1 ZSWIM6 CD164 EREG HNMT TMEM132E TFDP1 CCL26 ASF1B TRAIP GLDC BAIAP3 GJB2 ATP5F1E PSMA3 CHCHD3 MTURN LRR1 AQP1 CCBE1 PC NIP7 CDH9 ELMO2 MAP3K1 KAZN C4orf36 ISOC1 EMILIN2 XKR5 DOK4 AKR1C2 NICN1 PIK3R4 TAC3 NKX2-2 CCDC24 AUNIP FABP7 CREG1 NARF PTPN5 TMPO ZDHHC24 SAMD12 FUT8 LSM8 SMIM10L2B BACH2 RPL32 FMN1 MAGED2 ADD2 CHRNA5 TMEM70 ANKRD55 CDC25B PPAT MOB3B NPC2 NAA50 CNIH3 AMD1 ITM2C GTF2H3 PGCKA1 SLC22A2 PAICS EDNRA EMILIN3 KIAA1217 C7 SELENOP GUCY1A1 KCNN3 C14orf93 SLC16A7 FAP ZNF85 VDAC1 CTSK RND2 UCHL3 TRMT9B TMEM86A ISYNA1 MIMS2 SNX16 AURKA TRPA1 STYK1 TMCC3 SCN1A BIRC5 KAZALD1 FBXO43 C14orf132 ZNF516 LDAF1 MAN2C1 ZBTB20 FHIP1B EZH1 BMP1 NUDC CDC123 TP53I11 MRI1 DTWD2 BMP2 MST1 SLC4A8 SIPA1L1 SLC25A32 CNNM2 SPATC1L SEMA3F SLC45A4 KIRREL3 VPS11 SCML2 SLC37A1 SALL3 CTC1 GLIS3 CDH13 FST IMPA1 ENPP1 CDK14 PIPOX TEAD4 GAD2 USP20 LIN54 NHSL2 S1PR3 PRTG ZFAND6 CCDC159 NEXN XYLT1 FBLN5 GPR108 RHOB SUCLA2 DNAJC3 RIPPLY3 BLID HTRA2 MC1R TMA16 RASSF6 RFNG RETREG1 RASGEF1B REC8 CMAS MTBP N4BP2L2 POGLUT2 DALRD3 C1orf94 SUCO FSTL5 NUMBL GTF2H1 SLCO3A1 THBS4 SAMD5 ORC6 TMEM130 ARHGAP12 RAB34 CENPM ZNF736 LRRIQ3 TK1 STK26 SNPH CTXND1 ADAM33 BLMH PLK2 SOAT1 CCT6A AK6 KDM3A GTF3A RMI1 CLU PGAP3 AGTR1 GJB3 SBSPON CDK1 S100A4 DPYD STRIP2 LIMK1 DENR CNBP TOR4A ARHGAP36 IDO1 CNN2 NAA16 DUOX1 TRAF3IP2 UBAC2 INAFM2 ATP10B MNS1 FARSB USP35 FAXDC2 MYO16 ASH2L ZNF738 ASTN2 NT5E CORO2A KIF4B GNG7 C3orf80 FANCA RHPN1 GALR1 DNAAF3 TMEM150C EZH2 SYPL1 PSMC6 COL22A1 GTPBP4 FAM111A FOXP1 FZD7 MCM8 DSCC1 HSPA12A MAGEC1 GRM2 SLC39A13 ENDOD1 ABLIM3 PPHLN1 DPM3 BCAM SGO1 PRDM16 CA8 GEMIN2 SLC25A29 ING4 CAMK2A SP1 CALB1 CHST2 ST3GAL5 GABRA5 PCID2 SPIN4 ACOT12 PLA2R1 PARP2 NR5A2 ARHGEF37 CTSV NF1 NUF2 ENHO LMBR1L SFXN5 TPMT STARD10 CRACDL F11R NEMP1 HDAC5 OBI1 WDR48 DCUN1D5 CABP4 XRCC2 LUM PFN1 AFAP1L1 OCEL1 DGKH NTRK3 CDS2 PI4KA POLQ SEMA6B PLEKHO2 MAGEA6 MAD2L1 RNF141 RASSF4 TRPC4 OSGIN2 PCDHB8 FANCD2 ALDH3B1 ZSWIM7 PHKA2 GPATCH4 FAAH INPP4B GPALPP1 RGS14 SENP1 TKFC HOXC10 ADORA2B SLC27A1 CNOT12 ARPC5L RAD51 NHLRC3 NNAT EIF4A3 BAALC SOX4 SLC43A3 DTNA DACT1 TAFA3 ZNF639 NEK2 CXADR RTKN2 RNF19A RPL15 OAF COA5 TDRKH UNC93B1 C11orf96 RBM38 TTYH1 PLK1 MEGF10 MOXD1 RAP1GAP LZTS3 ACTR5 C6orf120 EDNRB RPL7 MBOAT2 KARS1 DDR1 INTS13 CRTAC1 RPL21 FAM135B CDH11 CHSY3 TMOD1 IL13RA2 CCDC89 SNRNP35 MASTL NOS1 TWIST2 LTBP2 INPP5J SDC3 LIN7A GPRIN3 IFT88 ARHGAP44 WBP1 GRIK1 OGN NRBP1 PAPLN TARS3 YWHAG MEOX1 NEK3 PTMS UTP4 ERI1 DYNC2H1 ALPL PPP1R14C WDR83 NOC3L DCTPP1 GLDN INPP5E CCAR2 KLHL26 CACNA2D1 PZP ZIC5 ZDHHC15 CEBPZOS HLA-DRB1 KCNN4 EEF1B2 POLM SPART DRG1 ZFYVE1 THOC3 OXTR CCDC18 CD59 SRGAP1 CACUL1 TNFAIP3 EMCN VSIG10L PEPD CPT1A DLG2 SNCAIP PLXNA4 C1QTNF2 CYTH2 PTPRE HDAC6 RAD54B TRMT6 WNT10A CUL7 SH3KBP1 VAT1 SNX7 CDADC1 SLC1A3 ALDH1A2 ANKRD35 MAN1C1 UBE2S CKB HID1 PHLDB2 LRRC75A HOXB9 KLC4 SDC4 SYT17 ARAP1 RPF2 IZUMO4 MRPL57 MTMR6 ATG3 DGKG NPDC1 CMTM3 SLC25A23 YPEL1 BRIX1 DCPH1 LRP8 ZCCHC10 UTP11 CGNL1 NCAPG2 NOAZFP SLC12A2 CHRNA9 C11orf87 NTN1 C8orf82 LSP1 PAIP2B BBS9 VEGFC TSPAN33 KCNC4 COX19 NTRK2 ATP1B2 NLGN2 RFT1 EPHX4 DSG2 KIF23 CCNH GAB1 RAP1GDS1 PDE3A MOSPD3 TLCD1 TRAM1 KLHDC8A UBE2QL1 AKR1C3 TNK2 AGT SSH3 MMS19 COPS3 TCF25 ANGPT1 FOXF1 AP2S1 SHCBP1 ATXN1 NFS1 CSRP1 RNF152 FAM221A NPM1 RASA4 OTUD1 ITIH5 TIPIN MARK1 CPNE2 LRRC66 F2RL2 LRRN3 IL15 RFC2 CLEC1A GPRC5A DUSP16 RPL5 ATG13 ACTL6A TMEM143 NALCN RB1 NDC80 IFI27L2 SLC26A7 FEZ1 SOX21 PPP1R26 ZNF442 CCDC91 SGO2 ARGLU1 CLN6 SEZ6L2 C5orf34 DMRTA2 GAS1 AK4 RETREG2 LEMD1 CTPS1 SPG21 SYNPR MLX KCNT2 MAEL TBK1 CARMIL1 TPT1 PLLP ARF5 BEND6 AASDHPPT ZWINT CHEK2 PIGR PCDHB13 SGCD ZNF699 ALKBH7 APOLD1 FOXD3 SCD5 RAB40A VPS16 ACSS2 MCM7 APBA1 HDC ADAM22 ARHGEF4 AP2M1 LRRC4 RAN ABCD4 ADM ZBTB22 HSPD1 CCDC61 GSS XKR4 GATM EFNA1 PIGBOS1 SMS CACNA1E UFM1 HOXA10 MAGEA3 MSI1 FAM131A GAS2 DLGAP4 ZNF558 RNF5 SLC6A1 BICD1 AQP4 ATAD2 ARRDC4 GRAMD4 ERH AFG2A KMT5A SPRYD7 HECW1 VWA5A DCUN1D3 AURKB TIMM8A APBA2 RUMY2 SYN1 ZHX2 MPDZ DMRT3 MRPL47 VPS36 CTSA HMGB2 TRIM13 ITGBL1 SAYSD1 SYTL4 FAM193B RELA MICU2 EEIG2 TMEM132A FMO4 COPZ2 PPM1L PXDC1 NUAK2 VGLL4 TTC38 CYRIB TTF2 PRKD2 SPATS2L TMPRSS5 CLSPN RDM1 IL34 GAP43 MAN2B1 ATP10A CYP27A1 CLEC2B NPTX2 CHD7 EXO1 GYPC ORC5 PTPRZ1 ZNF608 DEK VRK1 CAVIN3 GLRX2 DTL CARS2 NUDCD1 GSTM5 PTCH2 RGMA CDT1 A2M EML5 ECRG4 NFATC2IP PXYLP1 CCDC80 EYA4 RTL8C CHAF1A KCNH3 ZNF90 ZER1 EGR3 TSC22D3 RAB27A ZNF681 ZNF334 TOMM5 GREB1L TMEM216 PRIM1 GPR137B DPP6 MIF4GD TTC23L COL6A6 PEX39 CNR1 CCDC50 IL1RAPL2 CKAP2 FAR2 SNRPD3 IL20RA SORL1 TENM2 SLC17A6 FAT1 NCOA7 ZNF92 PERP CHD4 CENPU SGSM2 LAMB1 MATCAP2 ENC1 TFG TCEA2 TLR1 VSTM4 ARAF CUX1 MPRIP SLC39A4 PRR36 AMY2B PRAF2 TTC9 KLF9 PHKA1 TUBA1A RPS17 TMSB4X MYO3A MMEL1 KLF10 COPS6 SERBP1 TRIP13 KBTBD6 JPH1 HGSNAT BRI3BP ADGRG1 FUOM LMO7 ZFP36L2 NUP58 TM7SF2 MYORG HRH2 DYRK1B SPDL1 CYP11A1 PLEKHA7 SARAF FAM216A CENPN ACTR1A WNT2B CCDC15 ATXN3 TMEM120A ABI1 RPL10A PDE4B ARF6 CLN5 FHIP2B APBB1 TSPAN14 CMKLR1 SRI GALC DUSP10 PSMB9 RSBN1 MTHFR TGFB3 RPL39L THSD1 SRSF7 ABCB8 CCDC169 E2F7 COL5A3 DPF1 FAM89A ZFAND1 BCOR HSPA1A NUDT11 NKX3-1 MAGED1 TMCC1 IGSF9 TMEM221 RANBP1 RANBP3L SUPT16H SLC15A2 KCNIP3 LNPEP NPL SLBP RNPS1 TCEA3 SKIC8 ALDH6A1 PRC1 AMBRA1 ADHFE1 CNTFR VPS37D CCP110 ZNF214 RPS8 KRT4 SHOX2 INPP5K C1orf226 TMEM52 ATAT1 CX3CL1 SLC25A37 C19orf73 PLP1 ZNF563 NFRKB MRGPRF PIBF1 CYP4X1 ACSS1 MPPED1 PTCH1 DUSP18 RAB28 ERCC5 MGAT4A MCTP2 PCLAF PCDHB3 TYMS ATP6V1D NUDT15 GARIN1B NID1 H1-10 COCH PCED1A CBFB GCAT BCAT1 MAP1LC3C LYPD6B RND1 ALK INSR PABPC1 SKA3 NAV2 NEO1 SUSD6 PDE2A USP54 MAGED4B STRBP PLEKHB1 EVA1A NUDT7 KIF20B ZMYM5 EPHB1 LYN AP3S2 KANK4 MAGED4 PRKX STMN2 CLEC18B TTYH2 NGEF DPYSL2 PNN ARL4C MMRN1 PLAC9 CDK2 SNRPE DMTN PCDHB5 DLG5 ERBB2 ABLIM1 AVEN SCG5 PDE1C PLCL1 GSC DMAP1 NAP1L2 CUL4A CHRNA3 WASHC4 CD58 ASB2 SUGT1 COPS2 MCM10 PLOD2 SCHIP1 PHTF2 CDCA5 TRIM68 PEG3 VEGFD CARD6 COL12A1 ALYREF MYO15A LPCAT2 TAPT1 KBTBD11 CEP170B ADSL RWDD4 TBC1D4 LRRC10B OSBPL6 SMAD9 GRB7 BCAS4 CA2 PRKN COL7A1 ZC3H13 CTNNA1 ZFHX4 AKAP11 CECR2 TUB XAF1 XPC TPP2 NETO2 ZNF438 CIP2A STOML2 TLL1 MSRB3 GPR174 AMIGO1 SLC47A2 SERPING1 MMP1 RRAGD PSME2 BCR GASK1B MCC TRAF6 CDC45 TCAF1 NME1 AZI2 HUS1 FAXC EPB41L4A LIN7C PTCHD1 DGKK EIF2A SOX13 FZD4 BAIAP2L1 GALNT18 ROM1 RARRES2 ELN TTLL3 DRAXIN MFSD8 CDKN1C MICU3 PTPRF MFAP2 VPS9D1 CCT5
